Gene lists read by software from the paper's tables and supplementary files (Rummagene). Names were converted to human gene symbols, whatever the organism studied; row order is not kept.

Genes (1676): CISH, ZSWIM7, IKZF2, SPATA17, LZTS3, PTDSS2, SKP1, PLCH2, LPGAT1, DNAAF11, SYNRG, ABCD2, GPX2, RIPK3, DNAJC12, EIF2AK3, SALL1, MTUS2, DAW1, DBF4B, TNS1, BSG, AGGF1, CFAP144, SNF8, NEDD4, PSMD1, PAWR, RSPH1, TXNDC15, PCDH20, PHACTR2, COX4I1, EIF1B, HPRT1, HERPUD2, HAPLN1, POGLUT2, COL19A1, CFAP20, SEC14L1, EBF2, STMN1, SLC25A4, GRAMD1C, NXN, CCDC146, IRX5, PMPCB, GAREM1, CLRN2, GTF2A1, EPB41L4B, CLXN, GMDS, ZC3H10, MAML2, PDZD7, DCTN6, NDUFA1, KHDRBS3, GATA2, DEDD, TSPAN4, MPV17L2, CFAP126, MAF, UTP11, NDUFV2, GUCY1A2, BRD8, TASP1, FAM110C, CCDC107, TAF7, NMNAT2, ATP1B1, DERA, MCRIP2, ATP6V1H, SOX13, CEP112, SLC25A22, NEBL, RXRA, MRPL2, EFNA5, ZFYVE28, IQGAP2, KCNA6, CADM2, UGT8, DLG2, CDK6, EZH1, ABLIM1, OTOGL, CLIP4, SLC26A4, CORO2B, LACTB2, PENK, CDH23, CFAP99, CALML4, CSRP2, RAB11FIP1, FOXP2, EYA1, FNBP1, SERPINH1, PGM2L1, NR1D2, GPR78, SULF2, ESRP2, PLEKHG4, SPATA6, TDRD3, INTS7, LRTOMT, STAR, SMOC2, SETD6, LRGUK, FOXI2, E2F5, CD164L2, NAPB, YRDC, NHERF2, ENOX1, SLC17A6, ANXA5, GAPDH, PCP4, PLD5, CDK11A, NCOR2, HYDIN, RTN4, BUD13, SLC35A4, SSBP2, ARHGDIB, TNNC1, ANKEF1, RBFOX3, SLC25A6, IGHMBP2, APEH, MYO3B, UBA2, ZBTB38, GATA3, ST6GAL1, RPL7L1, ODAD2, CFAP54, NELFE, CTH, MRPL20, CLTB, PPFIBP1, FGFRL1, PPM1K, NBAS, S100A10, GLMP, SEC61A1, NCS1, MAP1LC3B, COX19, DTYMK, DNAI2, OSBPL8, LHX6, EPB41L4A, PPIF, GPN3, STXBP4, SNED1, RNF224, CHMP4B, CTSB, COQ6, DNASE2B, TIPE1, COX7C, MRPL17, PSMA1, SERPINF2, HNRNPA3, CA7, RBP5, MOCS3, ARL6IP1, PPP2R3C, CENPU, RNF113A, THBS1, PDE3A, CERKL, VAMP4, COL13A1, ID2, SOD2, MICOS13, CHCHD1, TCP1, ADAM10, PRKCB, COX17, LIFR, PEX10, ANO2, ERICH3, NUDT19, PDLIM1, MTFR1, OTUB1, SLC24A3, RBBP8, APLP2, IGFBP7, NRXN3, CDH11, AP3S1, SRRM3, TMEM238, BRINP1, DPAGT1, AMACR, FGF10, TRIM71, MPP7, GLS, MTCL1, SNAPC3, HSPA8, SLC9A9, NFIB, CHST8, DNAJC5B, DDX49, PRELID3A, ERP29, PPP1R14D, NUFIP1, ATP6V1E1, ZDHHC4, DYNLL2, HIGD2A, KIAA1958, SPACA9, CUTA, LDHB, DYNLT5, HIBADH, SS18L2, GLB1L2, HERC2, RBM15, EIF4A2, AMPH, ATOH8, PARK7, TRPM7, CANT1, FTH1, CDK14, HIPK1, CCDC57, ANTXRL, CPQ, ENTR1, USP31, PHKG1, SGCB, TRMT61A, FILIP1L, STARD10, EFCAB6, SGCD, NEK8, IFT43, POU4F1, WDR91, PACSIN1, KHDC4, UGDH, KIF18A, NDUFB7, FH, MICAL3, SNAP25, MLEC, MKLN1, GAS2, CYB5R4, KRT222, PCDHGC3, DKK3, STK4, PRPF40A, SOST, SLC17A8, PIANP, EIF4E3, TM4SF18, HDX, STMN3, ADAR, CCDC126, TTC7A, ITGB5, SOX8, TAT, DECR2, LRRC1, DST, NREP, MUC13, BORCS5, LDB3, RAB6A, SMARCC1, TXNL4A, GSDMA, LCMT2, COL5A1, PLCD1, IGF2BP2, LDHA, PCSK2, TLL2, RRAGA, BRSK2, MCF2L, GJB6, HPCAL1, PELI1, ANK3, MTFP1, AGR3, PTP4A3, RIBC2, SDHA, PAPLN, DYNLT2B, MAU2, FECH, CLN6, RARB, CCT2, SUPT3H, EBF1, TBX3, PPP1R1C, FKBP4, CALB1, AIFM1, AK9, ACSM5, PCNA, PPP1R9B, EXOSC1, CCDC137, ZMYND11, DPP7, KREMEN1, POLB, STC1, ATOH1, LSAMP, NKIRAS1, GATC, KCNJ12, AFAP1, BTBD3, GPAM, SLC22A23, SPAST, UACA, SAYSD1, PTPRZ1, BLZF1, TOX2, SMTNL2, SEMA6A, NUDCD3, ARL13B, SGK1, ANXA4, ABHD2, GLYCTK, PRKG2, CA2, NDUFA6, ELOVL4, NAA38, NOL7, MORN2, CADM3, PLXNA2, ESPN, MEIS2, TMEM184A, SRSF5, GRIA2, MTMR7, CACFD1, PRSS35, ANKRD60, COMMD9, HMOX2, GUCD1, LYSMD2, BEND6, TRAPPC4, COL9A1, UBB, PAPSS1, RAB36, NT5C2, KCNQ2, MRPL23, TBCB, ZFYVE26, ASXL3, FAIM2, POF1B, MRPL51, GOT2, MMD, SPARC, ADSS1, SPTSSB, CFAP100, DISP3, TMCC2, PROCA1, GRAMD2B, IGF1R, RPGR, PDE4B, CCDC125, EPB41L2, ATP11C, NDUFA9, EMX2, AIMP1, DSEL, TUBA1A, KCNA10, BAG2, PIERCE1, SERPINE2, GRID2IP, PACRGL, DENND1A, IQUB, ELMOD1, CD164, TXN, SMIM14, DMD, ZNF385B, GFI1, C2CD3, ATP6V0A1, GAS1, CRTC1, CHMP6, HSPH1, EYS, USP43, HADH, IQCK, CABP2, ITPKB, MACROD2, ELFN1, DUSP6, CWF19L1, LYRM9, INTS11, ADAMTS3, PIGS, NRXN1, ANK2, DPP8, HEY2, MIEN1, SEC22A, MRPS11, TRPC3, MRPS12, IL1RAP, CCDC40, LGI2, SRPK2, TMEM214, SNRNP25, PANX2, LTK, DNAJA1, PAK1, ADAT2, MOK, ARVCF, GIPC3, RAB11A, PGAP2, ATP5IF1, GNG2, FSCN2, MBNL2, CTBP2, CEP85L, DENND6B, RERG, ACOT13, DAP, ERC2, CADPS2, SUCLA2, SFXN4, KIAA0513, FBXO21, SGCG, ZMYM3, ATP6V0E1, CCND1, EIF2B2, BLOC1S4, MPZL2, DNAAF2, ALDH6A1, NDUFS5, HMCES, PJVK, CERS4, DNALI1, EZR, AGPAT4, RAB3C, CHGA, NUDC, YTHDF1, TECTB, PSPC1, SRSF7, DUSP14, MCHR2, GJA9, COL8A2, VAPA, RAD17, ANKDD1B, ANKRD49, ROCK1, ETNPPL, C2CD4A, TEX9, LUZP2, AK8, GNB4, KIF5B, LHFPL4, LIMA1, VSIG10L, AK1, MRPS27, MTMR11, DTNB, ACTL6B, TM4SF1, RACGAP1, NDUFA10, PCBP2, UQCR11, GDNF, SDC2, MAP2K5, ST3GAL6, CD151, HMGA2, NDUFS1, CRYBA4, TMEM223, GCN1, COX5A, HSPA4L, FAM78A, CEP290, AGBL4, EFHD1, SCG2, ACTR6, PEPD, RAB3IP, OTOA, PLSCR5, ZBTB20, STYK1, PNPO, JKAMP, PXDC1, CDK17, SRR, COL4A4, SLC25A5, MICAL2, KCNK1, IGFBP5, SPRY2, PARL, OCM, TCERG1L, PEMT, NOP58, STK36, ATP2B2, MATN4, MRNIP, TRIM25, FAM174B, WRNIP1, CRABP1, PFKL, TARS2, DLG1, ATP6V0D1, ABLIM2, LARP1B, CCDC77, CNTN4, GPS1, OLFM1, ITGA2, SKAP2, CCSER1, TENM4, PRKN, AUTS2, RPL29, CASZ1, THYN1, DDR1, CHRNA9, TCEANC2, RBKS, EIF2B1, NUMBL, USP47, GABARAPL2, PLEKHO1, ASNS, MRPL24, COMMD10, MMP2, ENKUR, KIF1A, IDH1, TIAM1, TRIM2, DALRD3, KAZALD1, HK1, REXO4, ENTREP1, NDUFS3, ZMAT4, ATP6V0C, CAP1, ELOVL2, LTV1, SFRP2, CCDC27, PLAAT1, RAB15, MARCKS, OSBP2, PARP1, COL14A1, EIF4H, DYNC1H1, PREB, PUS7L, FRZB, HMBOX1, DIABLO, MAP2, TPST1, B3GLCT, PCSK5, COX7A2, SLC9A4, MDK, GABRA4, F3, AGK, NME7, DRG1, ROPN1L, LGALSL, CST3, MFSD12, FBXO32, POU4F3, STXBP6, FSTL4, SPATS2L, SMIM7, CD14, UQCRQ, EIF3G, SQLE, GLTP, SLC39A11, DOK4, CDADC1, NELL1, ZC3H12B, SETDB1, NMRK2, RASGEF1A, RPLP1, TTYH3, EMC3, STXBP5L, ATG3, MGAT4C, MACROH2A1, RFX8, ABHD12, INPP5F, TIMM8A, DCAF7, NTAQ1, SRI, NCBP2, MBL2, EEPD1, PKD2, KIF3A, ITGA6, UBASH3B, SIK1, SLC25A14, PIGY, CISD2, ANKRD40, PFN2, MTCL3, CAMK2D, ATP6V1G1, GPC3, MYLK4, SCNN1D, ID4, ARHGAP32, KRT19, DAB1, SKOR1, NDUFB6, CSNK1D, ANXA2, MLF2, ATP6V1D, TBXAS1, ME1, SEMA6B, UTRN, NDUFS2, CERS5, IRX2, AGRN, BTF3, CALM1, SYNC, CSPP1, PDIA4, RTF1, TMTC2, MRPL10, FHIP2A, SEC16A, LRRN1, TSPO, ALDH7A1, SLC16A7, CGNL1, TWF2, GOLGA4, ID1, DRC10, AFMID, DRD3, NR2F2, ANKRD24, FAM184B, CENPX, VWA3B, CDO1, GRTP1, CAST, HAPSTR1, PIN1, MAGOH, DHX34, CHD7, SLC1A3, TBC1D9, EIF1, BPGM, DPYSL3, ATP5F1D, CERS6, NEDD4L, CNNM2, PITPNM1, COQ9, CDH6, AKAP19, LYSMD1, PCDH17, IGDCC4, ONECUT2, C1GALT1C1, CLTA, EXOC1L, SLC4A8, ACOT7, TTC39B, MATCAP2, MYO6, ZFHX4, ANGPT1, SPAG6, LYRM7, ATP6V0E2, BDNF, SKA2, RPS15A, FAM32A, PALLD, FNBP1L, INTS12, PEX14, OMA1, DUS1L, MYO16, USP2, TNNC2, SLC29A3, GSTA2, RSRP1, ALDH1L2, ACKR4, ESYT2, HEYL, CCT7, NDUFS8, IFT54, NSG2, DBI, ANKRD12, CNOT11, TJAP1, EPCAM, ADPRHL1, GNG10, SULT1B1, EIF1AY, TPBG, ROBO1, LMO4, PGK1, PLD6, SMIM11, FBXO2, TIMP3, LHFPL5, ARFGEF2, ASTN2, PRPF4, OGFOD1, ATP11B, TLX2, TBX2, TCHP, TMEM9, TMEM108, LDLRAD1, WNT7B, OR5AS1, CRYZ, PIM3, BTNL2, GLRB, ACSL3, RORB, RSU1, CCDC148, SPPL2A, DNAI1, INPP5A, AMIGO2, DEF8, SCN5A, CASKIN2, UBE2F, ILF3, SERPINI1, UBTD2, APPL2, SGPP2, NDUFB1, TDP2, CALM2, FGGY, UBE2V1, DTNA, GAL3ST1, CHID1, MYCBP, SEC14L5, WSB1, H2AZ1, PSD3, TMEM138, RALY, NALF2, HS3ST1, RSPH9, ANXA11, CHCHD3, MORN5, NRDE2, CTSV, RGS2, DPF3, CRNKL1, GTPBP10, CALB2, RGS12, SSX2IP, ATP13A5, CBY1, BCL11A, ZBTB24, MAP6, UBXN10, PTN, LHPP, CISD1, CHST11, ZNF555, EPAS1, ATP5MC3, TSPAN6, RBBP4, EOGT, SMPX, TMEM170A, CCND2, PAQR8, TMF1, WNT5A, SOX6, TRHDE, ACP6, KCNJ2, TMPRSS3, GRIP1, MARCKSL1, KCNJ16, ERBB4, ETS2, STX16, CDKL2, KLHL33, RIPK4, FYCO1, MTSS1, PLEKHG1, OAZ1, ITGA4, MGAT4B, SHTN1, ABCC2, ATP2A2, SLC39A10, ATP5F1E, ITPRID2, SCD5, LAPTM4A, DCBLD1, FBRSL1, NDUFB5, MRPS22, FAM89A, OTOL1, ITM2B, FKBP3, PPP2R3A, AMDHD2, ECI2, MCUB, GMPPB, BLTP1, PPARD, MRPS25, ITGB8, EEF1G, ACOT12, HECTD3, VCPKMT, LRP8, RAB11FIP2, LRCH3, F5, AGPAT3, IFITM3, SINHCAF, SLCO3A1, ABCF2, DDHD2, TMX2, FGF3, PSME3IP1, AFTPH, XKR6, SSTR1, ZPR1, USP5, LUC7L2, TMEM9B, PLEKHG5, SAMD11, ATP6V0B, PRKDC, SGO1, WIPI1, BIN1, CCDC34, DNAJC2, MCU, ABCB8, ASS1, TGFB2, SULF1, CIB1, COMT, ADGRL3, RDH12, FRMD3, TSPAN7, TMEM255B, PLS3, PLEKHF2, TUBB2B, PNN, CRCP, CEP41, LOXHD1, LFNG, RAB24, OSBPL6, PPP2R2C, SETBP1, REEP6, PUS3, PMVK, ST3GAL1, CACNA1D, PMM2, HAPLN4, ARF5, KCNAB2, CDC40, NDUFS7, PPP1CC, PRMT9, CLEC18B, ATP8B1, PCYOX1L, SERF2, SMDT1, UBL5, CARHSP1, ATP8B4, ACKR1, SVIP, SGIP1, SLF1, THAP5, NDUFA13, VIM, RELN, ARL6, SDCBP, DENND5B, LXN, PODXL2, PLCXD3, LUZP1, GIGYF2, LBH, MAP4, CEP19, MCRIP1, MTA3, TMSB4X, NRARP, MCTS1, NDUFV3, CIB2, DNAL4, STK32A, TUBB2A, CHST9, TRAPPC2L, TTYH2, AP5S1, ETV4, TPD52L1, ADGRG1, POLR2C, PLCL2, KCNA4, SERINC1, SCHIP1, CDC14A, RPAIN, CFAP57, TBCD, CLCN1, NECTIN1, DNAAF6, MBNL3, PACRG, ST6GALNAC2, PAM16, SQSTM1, CNKSR2, RBM47, CCDC90B, AP2M1, PDE10A, FADS2, TMEM51, SMARCA2, FHOD3, MIA3, TTC28, FBXL16, CLDN8, LRRC18, TACR2, COMMD2, FARSA, NCOA3, TMC2, TNC, CITED4, GCC2, SYBU, DYNC2I1, CCDC85A, MSMO1, TACC3, CLIC5, TMC1, NPY5R, CYB5B, CYP1B1, PPP1R26, MDH1, LPAR1, PLOD2, ARPC4, CD81, KLHDC2, CLK4, TMCC1, MLST8, YIPF1, CRBN, DYNC2H1, SRGAP1, GLCCI1, NOTCH1, GJA1, EFHD2, RALGPS2, ATP5MG, SH2D4A, WBP4, CCDC61, LCOR, SOX10, SEMA6D, BRD7, RPS13, HDHD3, ZC3H11A, SOX11, TAFA4, RBM45, DSCC1, CKLF, OSBPL1A, NMB, MRPL14, TUSC3, UTP18, LMO1, MKS1, ANOS1, NUMA1, AOX1, NKAIN4, APBA1, YWHAB, ATM, KIF21A, COPE, RABL6, OST4, GGT1, CCDC134, TMIE, RPS12, UROD, PGRMC1, PID1, CRISPLD1, KCNMA1, NDUFS6, CGN, HINFP, DRC1, ADAM11, MBIP, A2M, LPIN2, SOX9, ATP5PB, GSN, NRG3, EXOSC2, PRNP, DPYD, CFAP61, SCO1, ITPA, CCDC39, SLC52A3, CD63, FCF1, TRPS1, C15orf61, MANEAL, DYDC1, NINJ1, GM2A, LRP11, ARL1, GTSF1L, TMEM123, SH3BGRL2, PARD6G, PSAP, DGAT2, SLITRK6, NDUFV1, MYO7A, WASL, PAK3, EMB, CCSER2, CLDN1, VEPH1, ARSJ, DGCR6L, NOP56, ARNT, SOD1, ETAA1, F8, PDK3, JTB, ALCAM, TRIB3, NAE1, CFAP69, PREX2, HHATL, ANKRD26, NUDT13, ADPRH, WNT9A, CYB5R3, KMT2C, EEF1AKMT1, PARP6, UGGT1, FMN1, CCNG1, DCXR, S100A6, CPE, SPTBN1, DENND1B, VMA21, GGNBP2, GRID2, PUDP, CACYBP, KCNAB1, SLC8A3, PRR15, GPX1, MPP2, SH3GL2, ABCA5, HTRA1, PHYH, PIK3R6, GRK3, MDH2, IFT46, BTBD10, CKB, HEATR5A, CADM1, MYL6, FGFR1OP2, EGLN1, DDT, BMP7, RRM1, INPP5B, MTMR14, SH3BGRL3, COLEC12, TSPAN3, CABLES1, SPECC1L, SH2D4B, WDFY2, PFKFB3, GDI2, SLC7A2, BRF1, C22orf39, LIMD2, ARHGEF28, WLS, DIMT1, CA9, IFT57, STK38L, ZNF536, CRYM, KRT7, NDUFA5, MAN2A1, CCDC181, SLC2A1, LHX3, SCG3, PCCB, GLA, BEST1, MRPL41, SPEF2, NBEA, SATB1, HEXIM1, MRPS6, NDUFAB1, IGDCC3, NR2F1, ZER1, ANKH, ATP5F1C, GFUS, SORCS1, RPL22L1, PPIA, SRD5A1, KIF9, NECTIN3, ABHD12B, VSIG4, IP6K2, DIXDC1, COXFA4, RAP1GAP, PSMA6, PMEPA1, HSD17B10, BTG1, ZNF639, MYT1L, LARP7, CFAP52, G3BP1, CYP39A1, RBM38, TTLL1, PRLR, LUC7L3, UTP6, PURA, BMP2, RPS26, SLC35F1, PDE6D, IK, ACAD8, BBOX1, APBB3, KIF19, S100A1, TMBIM4, RHPN1, CPZ, ACBD4, SYNDIG1L, DYNLT3, CHCHD10, SRRM4, CPOX, ACBD7, MAPK8IP3, MGAT3, CDH4, TPR, CLCA2, ENDOG, NDFIP1, NMRAL1, IPO13, ATP5MJ, MAP2K6, MMP16, UQCRC2, GJB2, STK16, AMIGO3, ATP5PF, PITPNA, SLC25A3, FAR2, ZFYVE9, BIN3, TMEM230, EGFR, KCNB2, VILL, SLC7A14, PXMP4, GLUL, WSB2, CRMP1, RPP25, COL11A1, VWDE, TMEM35A, OSTC, CCDC78, PGBD5, HSF2, DPM2, CLN8, TATDN1, RBFOX1, ADGRV1, CHCHD2, PTPRT, RPS20, CASP1, LIAS, TRIM24, B3GAT2, SYT12, TMPRSS7, LMBRD1, SUGT1, CACNA1B, EFCAB10, KAT6B, TPI1, ENPP4, PCYT1B, TAFA1, MRPL27, SMAP2, SH3GLB2, SDHAF3, REPS2, SREBF2, SRPK1, PRPF38B, FGFR3, TEX30, PCLO, RALGAPA2, UQCRFS1, NR3C1, TRDMT1, PCDH15, MRPL57, UNC79, STARD3, NHLH1, TPM1, TPBGL, SURF2, PRICKLE2, RPS27, NECAP1, RPS27L, KCNQ5, TMA16, MYO9B, RRP15, ARFGEF1, INPP4A, GPAT3, NARS1, ASH2L, GNG5, DNAH5, UBA5, ZGRF1, DACH2, TMPRSS13, AP3B2, DSG2, UGCG, ADGRD1, GTF2B, GLRX2, DRC11, NFKBIB, LASP1, RMDN2, PTPA, CKAP4, PTPN3, RNF220, ELOC, VPS33A, HNRNPDL, SOX21, ADGRB3, CHN1, GRAMD1B, ZHX3, CDK10, TPH1, POLR2J, NAA20, COX6A1, RBMX2, NPHP1, DERL3, CDH3, PDE1A, OTUD7A, UQCC5, RRAD, OAT, DUSP19, HTR6, LITAF, ATP5PD, KCNA2, UBASH3A, ZMYND12, SCN3B, FDXR, RHPN2, DNAJB13, TRPC4, USP33, ATP6V1B2, CCT6A, PSMD6, LCAT, TMTC3, ADGRG6, OPCML, TIMMDC1, CEBPZ, IDE, DHRS3, ABHD17B, PMM1, FOS, VPS13B, RORA, TMEM120A, DNAJC18, PITPNM2, GNPTAB, UQCRC1, EHD3, SEMA3D, RAN, CREG2, TMEM117, ETFRF1, LAMP2, SORL1, STAC, TIGAR, CYP26A1, ARG2, EFHC1, METTL21A, BBS7, AKAP9, MAD1L1, G3BP2, USH2A, LSM1, DNAJC11, FAM3C, ATP5PO, CLSTN1, EBF3, HEG1, CEP128, RAVER2, CPEB4, VMA12, SYN3, STK26, NEFL, NDUFS4, NPAS2, GOT1, EPS8L2, MTIF2, PKIG, EPS15, DNAJB14, RAMAC, ZDHHC16, WDR1, SUV39H1, OPTN, AP5Z1, LRRC10B, MRPL47, TMPRSS9, AMBP, TECTA, CWF19L2, COBLL1, PRKG1, HNRNPH3, CFAP43, SRSF10, TTC34, SCG5, SYNM, CHRNA10, NME1
Column: mmc8.xlsx-Cluster_7-gene

Paper: PMC12616014 (part 4 of 4)
